Paper: PMC9642966 (part 2 of 3)
Gene lists read by software from the paper's tables and supplementary files (Rummagene). Names were converted to human gene symbols, whatever the organism studied; row order is not kept.

Column: NIHMS1843695-supplement-6.xlsx-c-IPA_Upstream_Regulators-Upstream_Regulator
Caption: functions associated with DEA (p < 1.5 × 10−6 (D)) can be found in **Table S5**
Genes (1065): ABCA1, ABL1, ABL2, ACE2, ACKR3, ACP1, ACTA2, ACTL6A, ACTN4, ACVR1, ACVR1C, ACVRL1, ADAM10, ADAM21, ADCYAP1, ADCYAP1R1, ADORA2B, ADRA1A, ADRA1B, AGO1, AGO2, AGO3, AGO4, AGT, AGTR1, AHR, AKR1B1, AKT1, AKT2, AKT3, ALDH1A2, ALOX15B, AMELX, ANG, ANGPT1, ANGPT2, ANXA2, ANXA7, APAF1, APOE, APP, AQP4, AR, ARAF, AREG, ARHGEF1, ARHGEF2, ARID5A, ARNT2, ARRB2, ARTN, ASCL1, ASPN, ATF1, ATF2, ATF3, ATF4, ATF6B, ATG16L1, ATG7, ATM, ATN1, ATOH7, ATP1A2, ATP8A2, ATR, AURKA, AVP, AXIN1, AZGP1, BACH1, BAD, BAG1, BAP1, BCAR3, BCAS2, BCL2, BCL2L1, BCL2L11, BCL6, BCLAF1, BDKRB2, BDNF, BGN, BIRC5, BMI1, BMP15, BMP2, BMP4, BMP6, BMP7, BMPER, BMPR1B, BMPR2, BNIP3L, BRAF, BRCA1, BRD2, BRD4, BRMS1, BSG, BTNL2, BTRC, C5, CACYBP, CALCA, CALCR, CAMK2N2, CAMK4, CANX, CAPN2, CAPNS1, CASP8, CASZ1, CAT, CAV1, CBFB, CBX4, CBX5, CCL1, CCL18, CCL2, CCL5, CCN1, CCN2, CCN4, CCN5, CCND1, CCND3, CCNE1, CCNK, CCNL2, CCR1, CD160, CD24, CD28, CD38, CD3E, CD40LG, CD44, CD53, CD9, CDC25B, CDC42, CDC7, CDCA7L, CDH1, CDH13, CDH2, CDK2AP1, CDK4, CDK5, CDK8, CDKN1A, CDKN1B, CDKN2A, CEACAM1, CEBPA, CEBPB, CELF2, CHADL, CHEK1, CHEK2, CHI3L1, CHRM4, CHRNA7, CHUK, CIP2A, CLDN2, CLDN6, CLDN7, CLEC11A, CLU, CNOT6L, CNR1, CNTF, COL18A1, COL4A1, COL4A3, CPEB1, CR1L, CREB1, CREB3L4, CREBBP, CRY1, CRY2, CRYAB, CSF1, CSF1R, CSF2, CSF2RB, CSF3, CSNK1A1, CST5, CTBP1, CTBP2, CTDNEP1, CTF1, CTNNB1, CTNND1, CUL1, CUX1, CX3CL1, CXCL12, CXCL3, CXCL8, CXCR1, CXCR4, CYP1A1, CYP1A2, CYP1B1, DAB1, DAB2, DACH1, DAXX, DCN, DDR1, DDX17, DDX20, DDX5, DGCR8, DHX9, DICER1, DIRAS3, DKK1, DLX1, DMD, DMP1, DNAJB6, DNMT1, DNMT3B, DOCK8, DPY30, DRD2, DTNA, DUSP1, DUSP4, DYRK1A, DYSF, E2F1, E2F2, E2F3, E2F4, E2F6, E2F7, E2F8, EDN1, EDN3, EEF1D, EEF2K, EFNB1, EGF, EGFR, EGLN1, EGR1, EGR2, EGR3, EIF2AK3, EIF2AK4, EIF4E, ELAVL1, ELF4, ELK1, EMP2, ENG, EP300, EP400, EPAS1, EPHB4, EPO, ERBB2, ERBB3, ERBB4, EREG, ERG, ERVW-1, ESR1, ESR2, ETHE1, ETS1, ETS2, ETV1, ETV4, ETV5, EWSR1, EXOC3L1, EZH2, EZR, F2, F2R, F2RL1, F3, F7, FANCC, FAS, FBLN5, FBN1, FBXO32, FGF1, FGF10, FGF19, FGF2, FGF3, FGF7, FGF8, FGFR1, FGFR2, FGFR3, FGFR4, FLI1, FLOT1, FLT1, FMR1, FN1, FOLR1, FOS, FOSB, FOSL1, FOSL2, FOXA1, FOXC1, FOXC2, FOXD1, FOXK2, FOXM1, FOXO1, FOXO3, FOXO4, FOXP1, FOXP3, FRMD6, FSHB, FZR1, GABBR2, GABRG2, GADD45B, GAL3ST1, GALNS, GALP, GAS6, GAS7, GAST, GATA1, GCLC, GDF15, GDF2, GDF9, GFAP, GFI1, GFI1B, GFPT1, GH1, GIP, GIPC1, GIT1, GJA1, GLI1, GLI2, GLI3, GLIS2, GLP1R, GLUL, GMFG, GMNN, GNA12, GNA15, GPC1, GPER1, GPI, GPS2, GPX4, GRHL2, GRPR, GSK3B, GSX2, GTF2I, H1-1, H1-6, H2AX, HAO1, HBP1, HDAC1, HDAC2, HDAC3, HDAC4, HDAC6, HDAC7, HDGF, HES1, HGF, HIC1, HIF1A, HMGA2, HMOX1, HNF1B, HNF4A, HNRNPA2B1, HNRNPAB, HNRNPK, HOXA10, HOXA9, HOXB5, HOXC6, HOXC8, HOXD10, HOXD3, HRAS, HSF1, HSPA5, HSPA9, HTATIP2, HTR7, HTT, IBSP, ICMT, ID2, ID3, IER3, IFNA2, IFNG, IFNL1, IGF1, IGF1R, IGF2, IGF2BP3, IGF2R, IGFBP2, IGFBP3, IGFBP5, IGFBP7, IGL, IHH, IKBKB, IKBKG, IKZF1, IL11, IL13, IL15, IL16, IL17A, IL17C, IL19, IL1A, IL1B, IL1R1, IL1RN, IL2, IL3, IL31, IL31RA, IL32, IL4, IL5, IL6, IL7, ILF2, ILF3, ILK, ING2, INHA, INHBA, INHBB, INS, INSIG1, INSR, IPMK, IQGAP2, IRF1, IRF2, IRF8, IRS1, ITGA2, ITGA3, ITGA4, ITGA5, ITGA6, ITGAV, ITGB1, ITGB1BP1, ITGB3, ITGB4, ITGB6, ITGBL1, JAG1, JAG2, JAK2, JUN, JUNB, JUND, JUP, KAT2B, KAT5, KCNIP3, KCNJ2, KCTD11, KDM1A, KDM2B, KDM4C, KDM5B, KEAP1, KHDRBS1, KISS1R, KIT, KITLG, KL, KLF2, KLF3, KLF4, KLF6, KLK6, KRAS, L3MBTL2, LAMTOR5, LASP1, LCAT, LCN2, LDB1, LDLR, LEF1, LEPR, LETMD1, LIF, LIN28A, LMNA, LMNB1, LNX2, LPL, LRP6, LRPAP1, LSS, LTBP1, LTBP4, LUM, LYL1, MAFF, MAFG, MAP1S, MAP2K1, MAP2K2, MAP2K4, MAP2K6, MAP2K7, MAP3K1, MAP3K3, MAP3K5, MAP3K8, MAPK1, MAPK10, MAPK14, MAPK3, MAPK7, MAPK8, MAPK8IP1, MAPK9, MAPT, MAX, MBD3, MCAM, MCF2, MDC1, MDM2, MECP2, MED1, MEF2C, MEF2D, MELK, MEN1, MET, MFAP2, MGAT3, MIF, MITF, MLH1, MMP14, MMP2, MMP3, MMP7, MMP9, MRAS, MS4A2, MST1, MSTN, MSX2, MTA1, MTDH, MTOR, MTPN, MUC1, MUC4, MXD3, MXD4, MXI1, MYB, MYBL2, MYC, MYCN, MYH9, MYOC, MYOD1, MYOG, MYT1, NAA30, NACC1, NAMPT, NANOG, NCAM1, NCF4, NCOA3, NDRG1, NDUFA13, NEU2, NEUROG1, NEUROG2, NFASC, NFATC2, NFIC, NFIX, NFKB1, NFKB2, NFKBIA, NFYB, NGF, NGFR, NHERF2, NKX2-1, NKX2-3, NKX3-1, NLRP3, NME1, NME3, NONO, NOTCH1, NOTCH2, NOTCH3, NOTCH4, NOX4, NPC1, NPPB, NPR1, NQO2, NR2E1, NR3C1, NR3C2, NR4A1, NR4A3, NREP, NRF1, NRG1, NRL, NRP1, NRP2, NRXN1, NSD2, NT5E, NTRK1, NTRK2, NUCB2, NUCLEOLIN, NUMB, NUPR1, ODC1, OGA, OGT, OLR1, OPRK1, OSGIN1, OSM, PAF1, PAK1, PAK4, PARP1, PAX3, PAX4, PAX6, PAX7, PBRM1, PBX2, PCDH11Y, PDGFB, PDGFC, PDGFRA, PDPK1, PDX1, PDYN, PEBP4, PECAM1, PELP1, PER1, PGK1, PGR, PHLDA1, PIAS2, PIK3CA, PIK3R1, PIK3R2, PIM1, PIN1, PIWIL2, PKD1, PKM, PLAG1, PLAT, PLAU, PLAUR, PLCL2, PLG, PLN, PLP1, PML, PMP22, PNPLA8, PNPT1, PODXL, POSTN, POU5F1, PPARD, PPARG, PPM1A, PPM1D, PPP1CA, PPP1R1B, PPP2R5B, PPP3CA, PRAME, PRDM5, PRKAA1, PRKAA2, PRKACA, PRKAG3, PRKCA, PRKCB, PRKCD, PRKCE, PRKCI, PRKCQ, PRKCZ, PRKG1, PRKN, PRL, PRNP, PROC, PROCR, PROK1, PROK2, PROS1, PSEN1, PSEN2, PSMC3, PSMD10, PSMD14, PTBP1, PTCH1, PTEN, PTGES, PTGES3, PTGS2, PTH, PTHLH, PTK2, PTK2B, PTP4A2, PTPMT1, PTPRC, PTPRJ, PTPRT, PTTG1, PUF60, PXN, PYHIN1, QKI, RAB7A, RABL6, RAC1, RAC2, RACK1, RAF1, RALA, RALBP1, RANBP9, RAP1GAP, RARA, RARB, RARG, RASSF1, RB1, RBFOX2, RBL1, RBM14, RBM38, RBM5, RBM8A, RBP4, RBPJ, RCE1, RECK, REL, RELA, RELN, REST, RET, RETN, RETNLB, RFFL, RFX1, RFX2, RHEB, RHO, RHOA, RIGI, RIPK3, RLIM, RLN2, RND3, RNF2, RNF31, RNF34, ROR1, ROR2, RPL5, RPS11, RPS18, RPS6KA3, RPS6KB2, RPS7, RPSA, RRP1B, RTN4, RUNX1, RUNX2, RUVBL1, RUVBL2, S100A4, S100A8, S100A9, S100P, SAMSN1, SASH1, SATB1, SATB2, SAV1, SBDS, SCUBE3, SCX, SDC2, SDCBP, SELENOH, SELL, SEMA7A, SERPINE1, SERPINF1, SFRP1, SFRP4, SFTPA1, SGCA, SGK1, SGPL1, SHC1, SHH, SIM1, SIRT2, SIX3, SKI, SKIL, SKP2, SLC12A6, SLC18A3, SLC29A1, SMAD1, SMAD2, SMAD3, SMAD4, SMAD6, SMAD7, SMARCA4, SMARCB1, SMARCD3, SMC3, SMO, SMOC2, SMPD1, SMURF2, SNAI1, SNAI2, SNCA, SNCAIP, SND1, SNRK, SNW1, SOAT1, SOCS3, SOD1, SOD2, SOX1, SOX10, SOX11, SOX17, SOX2, SOX3, SOX4, SOX5, SOX6, SOX8, SOX9, SP1, SP2, SP3, SP4, SP7, SPARC, SPDEF, SPHK1, SPINT2, SPP1, SPTBN1, SPTLC2, SRC, SREBF1, SRF, SRSF1, SRSF2, SRSF6, ST8SIA2, ST8SIA4, STAP2, STAT1, STAT3, STAT4, STAT5A, STAT5B, STIM1, STING1, STIP1, STK11, STK3, STK4, STRA6, SUB1, SUFU, SULT2B1, SUMO2, SUMO3, SUZ12, SYVN1, TAF4, TAF4B, TBX2, TBX5, TBXT, TCF4, TCF7L1, TCF7L2, TERT, TET2, TEX11, TFAP2A, TFAP2C, TFAP4, TGFA, TGFB1, TGFB1I1, TGFB2, TGFB3, TGFBR1, TGFBR2, TGFBR3, THBS1, THRB, THY1, TIMP1, TIMP3, TIMP4, TLCD3A, TLR4, TMBIM1, TMEM119, TMOD1, TMPRSS4, TMSB4X, TNC, TNF, TNFRSF13B, TNFRSF1A, TNFRSF1B, TNFRSF8, TNFSF10, TNFSF11, TNFSF12, TNFSF13, TNRC6A, TOB1, TP53, TP63, TP73, TPM3, TRAF1, TREM1, TRG, TRHR, TRIM24, TRIM28, TRIM54, TRPV1, TRPV2, TRPV4, TRRAP, TSC1, TSC2, TSC22D1, TSC22D3, TSPYL5, TWIST1, TWIST2, TYROBP, UBA1, UBE2V1, UBE3A, UCP1, UPF1, UPF2, USP2, UXT, VAV3, VAX2, VCAM1, VCAN, VCL, VEGFA, VEGFC, VEGFD, VHL, VIM, VLDLR, VTN, VWF, WIF1, WNT1, WNT3, WNT3A, WNT5A, WNT5B, WNT7B, WT1, WWC1, WWOX, WWTR1, XDH, XIAP, XPC, YAP1, YBX1, YY1, YY1AP1, YY2, ZAP70, ZBED6, ZBTB17, ZIC1, ZNF148, ZNF217, ZNF281, ZNF385B, ZNF536, ZNF652, ZNF91, ZYX

Column: NIHMS1843695-supplement-5.xlsx-a-GVC_angiocrine_FPKM-Gene_Symbol
Caption: (2), and our comprehensive PVN interactome by FPKM expression units (3) are shown in **Table S4**
Genes (549): A2M, ABI3BP, ABITRAM, ADA2, ADAMTS1, ADAMTS18, ADAMTS4, ADAMTS6, ADAMTS9, ADM, AGT, AIMP1, AMY2B, ANG, ANGEL1, ANGPT2, ANGPTL2, ANGPTL4, ANKRD36B, ANOS1, AOAH, APLN, APLP1, APOA2, APOC1, APOD, APOE, APOF, APOL4, APOL6, APOO, APOOL, AREG, ARL13B, ARMH4, ARPC1A, ARSJ, ASPN, ASXL2, ATAD5, ATG16L2, ATP13A1, ATP13A3, ATRN, AZGP1, BAZ2B, BBS1, BBS9, BCAN, BDNF, BGN, BIVM, BLTP2, BMP2, BMP6, BMP7, BMPER, BPGM, BTD, C11orf24, C17orf75, C1QA, C1QB, C1QC, C1QL1, C1QTNF3, C1R, C1S, C3, C5, CA11, CCDC102B, CCDC112, CCDC47, CCDC93, CCK, CCL2, CCL20, CCL3, CCN1, CCN2, CD40LG, CDC42EP1, CDK5RAP1, CEP83, CES4A, CFAP44, CFDP1, CFH, CFL2, CHAD, CHADL, CHGB, CHI3L1, CHMP1A, CHRDL1, CIAO2A, CKLF, CMTM4, CMTM6, CMTM8, CNRIP1, COBLL1, COL16A1, COL1A2, COL20A1, COL28A1, COL3A1, COL4A1, COL4A2, COL4A3, COL4A5, COL6A1, COL9A2, COL9A3, COLQ, CP, CPB2, CPD, CPQ, CREG2, CRHBP, CRIM1, CRTAP, CSF1, CSPG5, CST3, CST7, CTDNEP1, CTRC, CUEDC2, CX3CL1, CXCL1, CXCL10, CXCL14, CXCL16, CXCL2, CXCL3, CXCL8, CXCL9, CYB5D2, CYRIB, DCBLD1, DCN, DDHD1, DDRGK1, DEFB108B, DENND4B, DHX57, DKK3, DLL3, DMXL1, DNAH1, DONSON, DSEL, DYNC2I1, DZIP1L, ECM2, ECRG4, EDIL3, EDN1, EDN3, EFCAB7, EFEMP1, ELN, EMCN, EMILIN2, EMILIN3, ENDOD1, EOGT, EPB41L4A, ERAP1, EREG, ERMN, F13A1, FAM174A, FAM184A, FAM20A, FAM20B, FAM20C, FAM3A, FAM3C, FBLN5, FBN1, FBN2, FBN3, FBRS, FBXO21, FBXO30, FCGBP, FGF1, FGF11, FGF14, FGF2, FGFBP3, FGL2, FJX1, FKTN, FN1, FREM2, FRY, FRZB, FSTL1, FUCA2, GANC, GARRE1, GDF11, GET1, GFOD2, GHRL, GIGYF1, GLIPR1, GNRH1, GPATCH1, GPI, GPX3, GRAMD2B, GREB1L, GRN, GSN, GTPBP2, HAPLN2, HBEGF, HDGF, HECW2, HGF, HGFAC, HTRA1, IBSP, IDE, IFNA6, IFNK, IFT172, IFT25, IFT80, IFT81, IGFBP2, IGFBP3, IGFBP4, IGFBP5, IGFBP7, IGSF21, IGSF22, IK, IL12A, IL17D, IL18, IL18BP, IL1A, IL1B, IL1RN, IL5, IL6, IQCB1, ISG15, ITPRIP, JAG1, JAKMIP2, KATNIP, KDM6B, KIAA0232, KIAA0825, KLHL5, KLK6, KRCC1, LAMA2, LAMA4, LAMA5, LAMB1, LAMB2, LAMC1, LARP1B, LCA5, LCAT, LCN10, LEAP2, LGALS1, LGALS3, LGALS8, LGI3, LGI4, LLPH, LOXL1, LRIG1, LRIG3, LRP4, LRRC8A, LRRFIP2, LRRN3, LTBP2, LTF, LYG1, LYG2, LYZ, MALSU1, MANF, MASP2, MATN2, MBP, MDK, MED12L, MEGF9, MESD, METRN, METTL25, MFAP1, MFAP3, MFGE8, MGP, MIER2, MIMS2, MMP14, MMP16, MMP2, MOG, MSTN, MTCL2, MTUS1, MXRA5, MYDGF, NAMPT, NAPSA, NAT14, NAXE, NCAN, NDP, NELL2, NENF, NID1, NID2, NPC2, NPDC1, NPFF, NPPA, NPS, NPTX2, NRG4, NSMF, NXPH1, OGN, OLFML2A, OLFML2B, OLFML3, OMD, OTOS, OVGP1, PABIR1, PAPPA, PCDH18, PCDH19, PCDHB13, PCDHGC4, PCOLCE2, PCSK1N, PCSK5, PCSK6, PDGFA, PDGFC, PDYN, PDZD11, PDZD8, PDZRN3, PGBD1, PLA2G5, PLAT, PLAU, PLBD1, PLBD2, PLEKHA8, PLEKHG1, PLEKHM2, PLTP, PLXDC2, PON1, POSTN, PRELP, PRIMPOL, PROS1, PRPSAP1, PRR12, PRSS27, PRTG, PRXL2A, PSAP, PTN, PTPDC1, PTX3, PXDN, QRICH2, RABGGTA, RASAL2, RASSF8, RBP1, REEP5, RHBDD1, RNASE1, RNASE6, RNF113A, RNF114, RNF148, RNLS, RPRD1A, SAMD9L, SASH1, SCAPER, SCG2, SCG3, SCG5, SCRG1, SCUBE2, SDF2, SDHAF2, SEC23B, SELENOO, SELENOP, SEMA3B, SEMA3C, SEMA3E, SERAC1, SERPINA3, SERPINE1, SERPINE2, SERPINF1, SERPING1, SERPINH1, SERPINI1, SESN3, SESTD1, SEZ6, SH3RF2, SHBG, SINHCAF, SIPA1L3, SLC39A10, SLC43A3, SLC44A2, SLC46A3, SLF2, SLIT1, SMDT1, SMOC1, SMOC2, SMPDL3A, SOCS5, SPARC, SPARCL1, SPATA2, SPDYE1, SPINK4, SPINK6, SPINK7, SPOCK1, SPOCK2, SPOCK3, SPON1, SPOP, SPP1, SPRED2, SWT1, TAFA5, TAGLN3, TATDN1, TBC1D12, TBC1D14, TBC1D5, TCN2, TCTN1, TECTA, TEX261, TF, TFIP11, TFPI, TGDS, TGFA, TGFB2, TGFB3, TGFBI, THAP4, THBS1, THBS2, THBS3, THBS4, THSD1, TIMP1, TIMP2, TIMP3, TIMP4, TM2D2, TMED1, TMEM101, TMEM131, TMEM214, TMEM255A, TMEM94, TMEM97, TNC, TNF, TNFAIP6, TNFSF10, TNFSF13B, TOGARAM1, TOR2A, TPRN, TRABD, TRAM1L1, TRAPPC2B, TRIP6, TSC22D2, TSKU, TTC21A, TTC21B, TTC9, TULP3, TWSG1, TXLNA, TXNDC16, TYMP, UBE3B, UBXN4, UQCC3, USP34, USP35, USP53, USPL1, VASH1, VAV3, VCAN, VEGFA, VEGFB, VPS54, VSTM2A, VWC2L, VWF, WDR1, WDR19, WDR36, WDR73, WIF1, WNT5A, ZC3H13, ZC3H7A, ZFC3H1, ZFHX4, ZFP3, ZFP30, ZNF605, ZNF700, ZSWIM5, ZSWIM8

Column: NIHMS1843695-supplement-5.xlsx-b-GTC_PM_factors_FPKM-Gene_Symbol
Caption: (2), and our comprehensive PVN interactome by FPKM expression units (3) are shown in **Table S4**
Genes (1252): ABCA1, ABCA2, ABCA3, ABCA5, ABCA6, ABCA8, ABCB1, ABCB4, ABCC10, ABCC3, ABCC5, ABCC9, ABCD1, ABCG2, ABHD12, ABHD3, ACKR3, ACTR2, ACTR3, ACVR1, ACVR1B, ACVR2A, ACVR2B, ADAM10, ADAM17, ADAM19, ADAM20, ADAM22, ADAM23, ADAM28, ADAM9, ADCY2, ADCY3, ADCY5, ADCY6, ADCY7, ADCY8, ADCY9, ADCYAP1R1, ADGRA2, ADGRA3, ADGRB1, ADGRB2, ADGRB3, ADGRF5, ADGRG1, ADGRL1, ADGRL2, ADGRL3, ADGRL4, ADGRV1, ADIPOR1, ADIPOR2, ADORA1, ADORA2B, ADPGK, ADRA1A, ADRA2C, ADRB2, AGRN, AGTRAP, AIF1L, AIMP2, AKAP5, AKAP7, ALCAM, ALG10B, ALOX5AP, ALPL, AMER1, AMER2, AMFR, AMOT, AMOTL1, AMOTL2, AMPH, ANGPTL1, ANK2, ANK3, ANKH, ANKMY2, ANKRD13A, ANKRD13B, ANKRD13D, ANO4, ANO6, ANO8, ANPEP, ANTXR1, ANXA1, ANXA2, ANXA2R, ANXA4, ANXA5, ANXA6, ANXA7, AP2B1, AP3B1, APCDD1, APLNR, APMAP, APP, AQP1, AQP11, AQP4, ARF6, ARHGEF26, ARL8B, ARPIN, ARRDC3, ART1, ASAP1, ASIC1, ATCAY, ATP10A, ATP10B, ATP11A, ATP11B, ATP11C, ATP1A1, ATP1A2, ATP1A3, ATP1B1, ATP1B2, ATP1B3, ATP2B1, ATP2B2, ATP2B4, ATP6V1A, ATP7A, ATP8B2, AVIL, AXL, B2M, B9D1, BAMBI, BCAM, BCAS1, BCHE, BEST1, BMPR1A, BMPR1B, BMPR2, BOC, BSG, BSN, BST1, BST2, BTN2A1, C1GALT1, C3AR1, C5AR1, CA14, CA4, CACNA2D1, CACNA2D3, CACNG4, CACNG5, CACNG7, CADM1, CADM2, CADM4, CALCRL, CAMK2N1, CAP1, CAP2, CAPRIN1, CASK, CAV1, CAVIN2, CCL3L1, CCNYL1, CCR1, CD14, CD151, CD163, CD164, CD180, CD200, CD22, CD226, CD24, CD248, CD276, CD300A, CD320, CD34, CD37, CD3D, CD4, CD44, CD46, CD47, CD53, CD55, CD58, CD59, CD63, CD68, CD69, CD72, CD74, CD81, CD82, CD83, CD9, CD93, CD99, CDC42EP2, CDC42SE1, CDC42SE2, CDH10, CDH11, CDH19, CDH2, CDH20, CDH5, CDH6, CDON, CELSR2, CELSR3, CERK, CGNL1, CHIC1, CHIC2, CHL1, CHMP1B, CHRM5, CHRNB1, CHRNE, CLCA4, CLCN3, CLCN4, CLCN6, CLDN1, CLDN11, CLDN12, CLDN20, CLDN5, CLDND1, CLEC2B, CLEC2D, CLEC4A, CLEC4E, CLEC5A, CLEC7A, CLIC4, CLIP3, CLMP, CLNS1A, CLPTM1, CLSTN1, CLSTN2, CLSTN3, CLTA, CLTB, CLTC, CNGA3, CNIH1, CNIH3, CNKSR2, CNKSR3, CNNM4, CNPY2, CNR1, CNTFR, CNTN1, CNTN2, CNTNAP2, CNTNAP4, COBL, COLEC12, COMTD1, CPEB4, CPM, CPNE5, CPO, CRB1, CRCP, CSF1R, CSF2RA, CSMD1, CSPG4, CTLA4, CTNNA1, CTNNAL1, CTNND2, CTTN, CUBN, CX3CR1, CXADR, CXCR4, CYSLTR2, DAB2, DAB2IP, DAG1, DAGLB, DCBLD2, DCC, DCHS1, DDI2, DDR2, DEGS1, DENND1A, DIAPH1, DIRAS1, DIRAS2, DISP1, DLG1, DLG2, DLG5, DLGAP4, DLL1, DMD, DNAJC5, DNER, DNM2, DOCK4, DOCK7, DOK5, DPP4, DPP6, DSCAM, DSCAML1, DSP, DST, DTNA, DTNB, DYSF, ECE1, EDA2R, EDNRA, EDNRB, EFNA1, EFNB2, EFNB3, EFR3A, EGFR, EHD4, EMB, EMC1, EMC9, EMP1, EMP2, EMP3, ENAH, ENG, ENOX1, ENOX2, ENPP1, ENPP2, EPB41L1, EPB41L2, EPB41L3, EPB41L5, EPHA4, EPHB1, EPHB2, EPN1, EPS8, ERBB3, ERBB4, ERBIN, ERI3, ERLIN1, ERLIN2, ESAM, ESYT2, EVI2A, EVI2B, EVL, EXOC3, EXOC8, EZR, F11R, F2R, F3, F5, FAAH, FADS1, FADS2, FADS3, FAIM, FAIM2, FARP1, FAT1, FAT3, FBXO45, FCER1G, FCGR2A, FCGR2C, FCGR3A, FCGRT, FERMT1, FGFR2, FGFR3, FGFRL1, FKBP15, FLOT1, FLOT2, FLRT1, FLRT2, FLRT3, FLT1, FLVCR1, FOCAD, FOLH1, FPR1, FPR3, FRMD4A, FRS2, FUZ, FXYD6, FYN, FZD1, FZD3, FZD4, FZD5, FZD6, GABBR2, GABRA3, GABRB1, GABRG1, GABRQ, GALR1, GAP43, GAS1, GDE1, GEM, GGT7, GHR, GJA1, GJB1, GJC1, GNA11, GNA12, GNA13, GNA14, GNAI1, GNAI2, GNAO1, GNAQ, GNAS, GNAT2, GNAZ, GNB1, GNB2, GNB4, GNG11, GNG12, GNG2, GNG3, GNG5, GNG7, GPC1, GPC4, GPC5, GPER1, GPHN, GPIHBP1, GPM6A, GPM6B, GPNMB, GPR107, GPR108, GPR135, GPR137B, GPR143, GPR146, GPR155, GPR158, GPR17, GPR171, GPR173, GPR18, GPR183, GPR19, GPR21, GPR3, GPR34, GPR37, GPR37L1, GPR62, GPR65, GPR75, GPR82, GPR84, GPR87, GPRC5A, GPRC5B, GRB14, GRIA2, GRIA3, GRIA4, GRID1, GRID2, GRIK1, GRIK2, GRIK3, GRIK4, GRIK5, GRIN2A, GRIPAP1, GRM3, HAS2, HAVCR2, HEG1, HEPACAM, HEPH, HHIP, HID1, HLA-A, HLA-B, HLA-C, HLA-DMA, HLA-DPA1, HLA-DPB1, HLA-DQA1, HLA-DQB1, HLA-DRA, HLA-DRB1, HLA-DRB5, HLA-E, HLA-F, HOMER1, HPN, HRAS, HS6ST1, HTR2B, HVCN1, ICAM1, IFIT5, IFITM1, IFITM3, IFNAR1, IFNAR2, IFNGR1, IFNGR2, IGDCC4, IGF1R, IGF2R, IGSF11, IGSF5, IGSF6, IGSF8, IGSF9B, IL10RA, IL10RB, IL11RA, IL13RA1, IL13RA2, IL15RA, IL17RA, IL17RB, IL1RAP, IL1RAPL1, IL20RB, IL31RA, IL4R, IL6R, IL6ST, IL7R, ILK, INPP5A, INPP5B, INSR, IRAK2, ITFG1, ITGA1, ITGA10, ITGA3, ITGA4, ITGA5, ITGA6, ITGA7, ITGA9, ITGAM, ITGAV, ITGB1, ITGB1BP1, ITGB2, ITGB3, ITGB5, ITGB8, ITM2A, ITM2B, ITPRID2, JAM2, JAM3, JCAD, JMJD6, JTB, JUP, KAZN, KCNA2, KCNAB1, KCNB1, KCND2, KCND3, KCNF1, KCNH8, KCNIP1, KCNJ10, KCNJ13, KCNJ16, KCNJ2, KCNJ8, KCNJ9, KCNK1, KCNMB4, KCNN3, KCNQ3, KCTD12, KDR, KDSR, KIRREL1, KLB, KLHL20, KLRC3, KLRG1, KRIT1, KRTCAP2, KTN1, LAMP1, LAMP2, LAMTOR1, LANCL1, LANCL2, LAPTM5, LAYN, LDLR, LDLRAD3, LEPR, LEPROT, LEPROTL1, LETMD1, LGALS3BP, LGALS9, LGI1, LGR4, LIFR, LIMS1, LIN7A, LINGO1, LMBR1, LMBR1L, LMLN, LPAR1, LPCAT3, LRATD2, LRFN3, LRP1, LRP10, LRP12, LRP1B, LRP2, LRP6, LRP8, LRRC32, LRRC4, LRRC4B, LRRC4C, LRRC7, LRRC8D, LRRN2, LRRTM2, LSAMP, LTB4R, LY86, LYAR, LYPD1, LYVE1, MAEA, MAG, MAGED1, MAGED2, MAGI1, MAGI2, MAGT1, MAL, MAP2, MAPT, MARCKS, MCAM, MEGF10, MERTK, MET, MFSD2A, MGLL, MLC1, MLEC, MMD, MOB1A, MOK, MPC2, MPDZ, MPL, MPP1, MPZL1, MRAS, MRC1, MRC2, MSN, MSR1, MTMR12, MUSK, MYD88, MYO1D, NAALAD2, NALCN, NCAM1, NCAM2, NCEH1, NCKAP1, NCKAP1L, NCSTN, NEBL, NECAP1, NECTIN1, NECTIN2, NECTIN3, NEFM, NEGR1, NEO1, NETO2, NEU3, NEXN, NFASC, NGFR, NHERF1, NINJ1, NINJ2, NIPA1, NIPSNAP2, NISCH, NKAIN1, NKAIN2, NKTR, NLGN1, NLGN2, NLGN3, NLGN4X, NLGN4Y, NMUR2, NNAT, NOMO1, NOTCH1, NOTCH2, NOTCH3, NPNT, NPR2, NPTN, NPTXR, NRAS, NRCAM, NRP1, NRSN1, NRSN2, NRXN1, NT5E, NTM, NTRK2, NTRK3, NUMB, OCLN, OFD1, OLR1, OMG, OPCML, OR2L13, OR7A5, OR7C2, OSBPL8, OSMR, OXTR, P2RY1, P2RY12, P2RY13, P2RY14, PACC1, PAG1, PALLD, PALM, PALM2AKAP2, PALS1, PAM, PANX1, PAQR6, PAQR8, PARD3B, PARD6G, PATJ, PCDH1, PCDH10, PCDH17, PCDH9, PCDHB11, PCDHB12, PCDHB14, PCDHB15, PCDHB2, PCDHB3, PCDHB4, PCDHB5, PCDHB6, PCDHB7, PCDHB8, PCDHB9, PCDHGB1, PCDHGC3, PCNX1, PDGFRA, PDGFRB, PDLIM4, PDPN, PDZD2, PEAK1, PEAR1, PECAM1, PGAP6, PGRMC1, PHACTR4, PHLDA3, PIANP, PILRA, PIP5K1C, PKD2, PKP4, PLA2G4C, PLAUR, PLEKHO1, PLET1, PLIN2, PLLP, PLP1, PLPP1, PLPP2, PLPP3, PLPP4, PLSCR1, PLXDC1, PLXNA1, PLXNA2, PLXNA3, PLXNA4, PLXNB1, PLXNB2, PLXNB3, PLXNC1, PLXND1, PMEPA1, PMP22, PNN, PODXL, PON2, POPDC1, PPFIA1, PPFIBP1, PPIL1, PPP1R16B, PPP1R9A, PPP2R1B, PPP3CB, PPP4R3A, PRIMA1, PRNP, PROM1, PRRG1, PSD2, PSEN1, PSMG1, PTCHD1, PTGDR2, PTGER4, PTGFRN, PTH1R, PTPRA, PTPRB, PTPRC, PTPRD, PTPRE, PTPRF, PTPRG, PTPRJ, PTPRK, PTPRM, PTPRN2, PTPRO, PTPRS, PTPRZ1, PVR, RAB13, RAB28, RAB2B, RAB39B, RAB40B, RAB8A, RAB9B, RAC1, RAMP2, RAP2A, RAP2B, RAPGEF6, RAPH1, RASA3, RC3H2, RECK, REEP6, RELL1, REPS1, RFTN1, RGMA, RGMB, RGR, RGS1, RGS5, RHBDD2, RHBDL2, RHOC, RHOH, RHOQ, RIPK1, RIPK2, RIT1, ROBO1, ROBO2, ROBO4, RPH3A, RTL8C, RTP4, RUFY3, RXYLT1, RYK, RYR2, RYR3, S1PR1, S1PR2, S1PR3, S1PR5, SACS, SAT2, SBF1, SCARA3, SCARB1, SCARB2, SCLT1, SCN1A, SCN1B, SCN2A, SCN3A, SCN3B, SCN4B, SCN8A, SCUBE3, SDC2, SDC3, SDC4, SDCBP, SDK2, SEC61G, SEMA4A, SEMA4B, SEMA4C, SEMA4D, SEMA5A, SEMA5B, SEMA6A, SEMA6D, SEMA7A, SERINC1, SERINC5, SEZ6L, SFRP1, SFRP4, SGCB, SGCE, SGSM3, SH2B3, SH3D19, SH3YL1, SHANK3, SHARPIN, SHISA9, SHROOM2, SHROOM4, SHTN1, SIGLEC1, SIGLEC7, SIGLEC8, SIGMAR1, SIRPA, SLA, SLC10A1, SLC10A4, SLC11A1, SLC11A2, SLC12A2, SLC12A6, SLC14A1, SLC16A1, SLC16A10, SLC16A2, SLC17A5, SLC17A7, SLC18A2, SLC19A2, SLC1A1, SLC1A2, SLC1A3, SLC1A4, SLC20A1, SLC20A2, SLC22A17, SLC22A5, SLC23A2, SLC24A2, SLC24A3, SLC24A5, SLC26A2, SLC27A1, SLC28A2, SLC29A1, SLC2A1, SLC2A10, SLC2A12, SLC2A13, SLC2A3, SLC2A4, SLC2A5, SLC30A1, SLC30A5, SLC31A1, SLC31A2, SLC36A1, SLC38A1, SLC38A2, SLC38A3, SLC38A6, SLC38A7, SLC39A14, SLC39A6, SLC3A1, SLC3A2, SLC40A1, SLC41A1, SLC41A2, SLC44A1, SLC4A4, SLC4A5, SLC4A7, SLC4A8, SLC52A3, SLC5A11, SLC5A3, SLC5A6, SLC6A1, SLC6A11, SLC6A12, SLC6A13, SLC6A6, SLC7A1, SLC7A10, SLC7A11, SLC7A5, SLC7A6, SLC7A7, SLC8A1, SLC8B1, SLC9A1, SLC9A6, SLC9B2, SLCO1A2, SLCO1C1, SLCO2A1, SLCO2B1, SLCO3A1, SLCO4A1, SLITRK1, SLITRK2, SLITRK3, SLMAP, SNAP23, SNAP25, SNAPIN, SNED1, SNN, SNTB1, SNTB2, SORBS1, SORT1, SPA17, SPATA13, SPG21, SPPL2A, SPPL2B, SPRED1, SPRY2, SPRY4, SPTAN1, SPTBN1, SSPN, SSTR2, SSX2IP, STAB1, STIM2, STMN2, STOM, STOML2, STON1, STRAP, STT3A, STX17, STX4, STX7, STX8, STXBP3, SULF2, SVIL, SYN2, SYNDIG1, SYNGR1, SYPL1, SYT17, SYT9, TAMALIN, TANC1, TAPT1, TAS2R3, TAS2R31, TAS2R4, TAS2R40, TAS2R46, TBC1D10B, TBC1D8, TBC1D9, TBL2, TCAF1, TECR, TEK, TENM1, TENM4, TES, TFRC, TGFBR1, TGFBR2, THBD, THEM4, THY1, TIGIT, TJP1, TJP2, TLCD3A, TLN1, TLR1, TLR2, TLR3, TLR4, TM2D1, TM4SF1, TM6SF1, TM7SF3, TM9SF1, TM9SF2, TMEM11, TMEM123, TMEM14C, TMEM158, TMEM165, TMEM204, TMEM47, TMEM50A, TMEM50B, TMEM59, TMEM8B, TNFAIP1, TNFRSF10B, TNFRSF11B, TNFRSF12A, TNFRSF19, TNFRSF1A, TNFRSF1B, TNFRSF21, TNFSF9, TNIK, TNR, TNS1, TNS2, TNS3, TPCN1, TRAK2, TREM1, TREM2, TRIB2, TRO, TRPC1, TRPM7, TRPV2, TSHR, TSPAN12, TSPAN13, TSPAN14, TSPAN15, TSPAN3, TSPAN31, TSPAN5, TSPAN7, TSPAN8, TTC7A, TTLL7, TTYH1, TTYH3, TYK2, TYRO3, TYROBP, UNC13A, UNC5B, UNC5C, UNC80, UPK2, USH1C, USP48, USP6NL, USP9X, UTRN, VAMP2, VAMP3, VAMP8, VANGL2, VAPA, VAPB, VASP, VAT1, VCL, VEZT, VIPAS39, VLDLR, VMP1, VN1R1, VSIG4, VTI1A, VTI1B, WASF2, WDPCP, WHRN, WIPF3, WNK3, XPR1, ZC3HAV1, ZDHHC20, ZDHHC21, ZDHHC24, ZYX

Column: NIHMS1843695-supplement-5.xlsx-c-Interactome_by_FPKM-GVC_Extracellular_FactorsGene_Symbol
Caption: (2), and our comprehensive PVN interactome by FPKM expression units (3) are shown in **Table S4**
Genes (127): A2M, ACP3, ADAMTS1, ADM, ANGPT2, ANOS1, APOC1, APOE, AREG, ARSK, ATP13A3, BGN, BMP6, BRI3BP, C1QB, C1QC, CCDC102B, CCL2, CCL22, CCL3, CCL5, CCL7, CCL8, CCN1, CCN2, CFH, CFI, CMTM6, CMTM8, COL12A1, COL3A1, COL8A2, CPD, CTHRC1, CXCL1, CXCL10, CXCL12, CXCL16, CXCL2, CXCL3, CXCL9, DEF6, DKK2, DLL4, DMP1, DSPP, ECM1, EDN1, EOGT, EREG, F13A1, FAM114A1, FGF20, FGL2, FN1, FSTL1, GAS6, GRAMD1A, GSE1, HAMP, HBEGF, HGF, HSPG2, IBSP, IGF1, IGFBP3, IGFBP7, IL18, IL1A, IL1B, IL6, INHBA, INHBB, KITLG, LAMB1, LAMC1, LOX, LOXL2, LOXL3, LUM, LYZ, MEPE, MMP9, MMRN1, NAMPT, NID1, NID2, NPHP3, NTN4, OSM, PCOLCE, PDGFB, PHOSPHO1, PLAU, PLTP, PLXDC2, POGLUT1, PPBP, PROS1, PRSS23, PSAP, SERPINA1, SERPINE1, SERPINF1, SPARC, SPARCL1, SPINT2, SPOP, SPP1, STC1, TFPI, TGFB1, TGFBI, THBS1, TIMP1, TIMP2, TIMP3, TNF, TNFSF10, TNFSF12, TNFSF13B, UBXN4, USP53, USPL1, VEGFC, VIP, WNT5A

Column: NIHMS1843695-supplement-5.xlsx-c-Interactome_by_FPKM-Putative_GTC_Interacting_Plasma_Membrane_PM_Proteins
Caption: (2), and our comprehensive PVN interactome by FPKM expression units (3) are shown in **Table S4**
Genes (96): ABCA1, ABCA3, ACKR3, ACTR2, ACVR1, ACVR2B, ADAM17, ADCYAP1R1, AGTRAP, AMFR, AMOTL2, ANGPT2, ANPEP, ANTXR1, ANXA1, ANXA7, APMAP, APP, ATP8B2, AXL, B2M, CAP1, CASK, CAV1, CD14, CD163, CD44, CD81, CLTC, COLEC12, CTTN, CUBN, CXCR4, DAG1, DCHS1, DIAPH1, DLG1, DPP4, DYSF, EDNRA, EFNA1, EGFR, ERBIN, F5, FGFR2, FLOT1, FYN, FZD6, GHR, GPR183, GRID1, HLA-DPB1, HLA-DRB1, HRAS, IFIT5, IGF1R, IL6R, IL6ST, ILK, ITGA3, ITGA5, ITGA9, ITGAV, ITGB3, ITPRID2, LGALS1, LGALS3BP, LGR4, LIMS1, LPAR1, LRP1, LRP2, LRP6, MSN, MYD88, PLAUR, PLSCR1, PPP2R1B, PSEN1, PTPRK, RAC1, RIPK1, RIT1, SEMA4C, SFRP1, SHARPIN, SLC39A6, SLC40A1, SNAPIN, SPG21, SPTBN1, TEK, TLR2, TLR4, TNIK, TSHR

Column: NIHMS1843695-supplement-5.xlsx-c-Interactome_by_FPKM-Unnamed_4
Caption: (2), and our comprehensive PVN interactome by FPKM expression units (3) are shown in **Table S4**
Genes (85): ACTR3, ACVR1B, ACVR2A, ADPGK, AGRN, ANKH, ANTXR1, ANXA7, ATP1A1, B2M, BMPR1A, BSG, CD44, CD47, CD63, CELSR2, COLEC12, CXCR4, DNM2, EDA2R, EDNRB, EGFR, ERBB3, ERBB4, F3, F5, FGFR2, FGFR3, FLOT2, FZD1, GDE1, GEM, GNAQ, HLA-DRB1, ICAM1, IGF1R, IL1RAP, IL6ST, INSR, ITGA3, ITGA5, ITGA6, ITGA7, ITGA9, ITGAM, ITGAV, ITGB1, ITGB3, LDLR, LGALS9, LIFR, LRP1, LRP2, LRP6, LYVE1, MERTK, MSN, NCKAP1, NECTIN2, NIPSNAP2, NOTCH1, P2RY12, PGRMC1, PLAUR, PON2, PRNP, PTGDR2, RAB2B, RAMP2, RAP2B, RECK, RYK, SCARB1, SDC2, STOM, TBL2, TGFBR2, TLR2, TLR4, TNFRSF10B, TNFRSF12A, TNFSF9, TYRO3, UNC5B, VLDLR
